Paper: PMC8771561 (part 1 of 7)
Source: Rummagene, which extracts columns of genes from supplementary tables. Genes are given as human symbols even where the study used another organism, and not in the table's order.

Column: thnov12p1074s5.xlsx-Supplementary_table_4_1-Supplementary_table_4_1_Top_1000_pseudotime-depent_genes_classified_into_3_gene_cluster_shown_in_Fig_2F
Caption: Supplementary table 4  Click here for additional data file
Genes (449): CXCL14 FGFR1 B2M TMBIM6 SGCB ABI3BP IRX3 SPP1 FN1 DIRAS3 PSMB4 HMGB1 MCMBP CSRNP3 RAD21 KIAA0319L OLFML2B NGFR LMO4 CCL2 SEC11C SULF2 SELENOP GNAS TMX1 ATMIN SOX9 DMP1 TMT1A HSPA5 ZNF507 P2RY1 CCL19 MSH6 MATN2 TGFBR3 COL6A2 NT5E PTPN13 AHR NUDT10 DIO2 CCSER2 PINLYP ADGRF5 LOXL1 CRABP2 LIAT1 EZR VAMP2 NCOA4 WDFY3 TRABD2B ADH1B GAS1 CLU STMN2 IGFBP3 EMP2 BMP2 S1PR3 DDX3Y ARL16 RPS13 COL6A1 KIZ RAB31 ERRFI1 STK17B SFMBT2 MFAP4 CYCS MFAP5 ZNF451 KIF27 COL3A1 CAPN6 PRDM1 BMP3 ANO5 KHDRBS1 PCOLCE FST CYSTM1 GYPC MMP14 ITM2B CSNK1G1 LUM COL6A3 SMOC1 COL1A1 FZD5 CD9 MYH10 ZNF75D CPXM2 CALM2 BHLHE22 PRG4 VIT DUSP1 ERAP2 GGT5 CADM1 C1R MXRA5 FOXC1 CLEC11A AKAP9 MYO6 INSIG2 APOD TF FAT1 HAUS2 IL1RAP IFI44L ID2 EPHA3 GJA1 DPY19L1 DNAJA1 ZFP36 ENTPD5 HNRNPR IFIT3 DLX5 FBXO32 FBLN2 STX17 CLDN11 COL5A2 MMP2 DDR2 MMP13 CCBE1 ADAM12 RARRES1 ATP9A ZFHX4 JUND SFRP2 LPL HNRNPA2B1 STAT1 RRBP1 LOX RXRA CRISPLD2 HMCN1 SLC29A1 RNASEH2A SEPTIN4 ANXA1 CSGALNACT1 CD24 WIF1 PDK4 RCAN1 RTN4 SEMA5A PHEX ZNF385A APOE BOK TSKU ARID4B NRP2 NRP1 AHNAK EBF3 ARGLU1 BAMBI ABO ZFP36L1 EIF1 CHL1 NR2F2 ATP2B1 FTL HSP90AB1 CBLN2 C1S ASPN SOD3 EGFL6 KCND3 H3-3B CCN5 JUNB VDR RPS4Y1 MDM4 IL11RA LEPR PTPRF OGN TNFAIP2 NCAM1 CYGB COLEC12 CST3 MAPK10 IBSP TIMP1 MSH3 SCYL2 LMO7 RTF2 LRIG1 FMO1 NUDCD2 PTPRD RAC2 BTG2 ANKH TSC22D1 ZNF718 TPSB2 SMG1 CAVIN1 UNC5B RCN3 NCAM2 CBLN4 HSPD1 DCN ADGRL2 CMKLR1 CCN2 SESN3 MAP4K4 TCF7L2 VEGFD SCG2 SVEP1 PRSS23 CADM3 C3 ATP1B3 PCBP4 DCLRE1C FAT3 A2M BGN RPL37A PLSCR1 TMEM108 TXNIP COL10A1 CERCAM RWDD1 ZNF48 GATA2 EMP1 MBD2 IGFBP4 ATP1A2 GBP1 TNC FAM199X FMOD CPXM1 HTRA1 VCAN GABRE ECD PCDHB11 UACA DMAC2L HEYL MAP2K5 COL5A1 TIMP3 EHHADH FZD8 SYNE2 CD248 POSTN AEBP1 TMSB4X IGFBP5 SLC38A2 NSMCE1 SNX4 ITPKB ZFP36L2 AMD1 CEMIP2 ANK3 PRRG1 OSMR SEMA7A CTSK SRPX KLK4 C7 LYPD3 MATN3 GRB2 SLC2A12 FLRT3 SOCS3 EFEMP1 SDHC PI16 ACSL4 FBLN1 NOTCH2 BECN1 PCDH9 HSPA1A CHRDL1 PCDH18 RAI14 PPFIA2 MAP4K2 TNFAIP6 STMN1 KLF9 FILIP1L MBLAC2 CTSL LIFR APP S1PR1 PBXIP1 RIOK1 MEF2C LSP1 NR1D2 LAPTM4A WNT5A RARRES2 APOL6 PRXL2A TMEM176B ESM1 ASH1L JUN PTGDS FOSB ISYNA1 STEAP1 IL6ST MDK IFIT1 TPM1 CRABP1 UQCR10 TRAFD1 SAA1 LIMCH1 TSPAN7 VCAM1 IFI6 CFD RSPO3 CYP1B1 SMOC2 ENPP2 FBLN5 CLSTN3 CDC5L ATP2B4 PLPP3 TKT CPA3 CTHRC1 FDCSP ARL3 SLC1A5 SLC7A2 PNMA1 COL12A1 ZBTB7C FIZ1 COL1A2 CAP2 CDC42EP3 SERINC1 FRZB SCARA5 ZNF778 TMEM150C PTMA MEPE TGFBI LMAN2L ISM1 ID1 ACTG1 CP GHR SFRP4 ATOH8 AHNAK2 NTRK2 MARCKS CDH11 ADAMTS2 CMPK2 HBA2 LAMA2 THY1 RPS6 ANOS1 MOAP1 SERPINE2 SPARCL1 LTBP2 BMP8B EGR1 LEPROT IFITM5 ADAMTS1 BMP5 PRSS12 NDRG1 SPARC DLX1 CXCL13 GREM2 APOL4 FOXC2 SEC63 DRG1 MX1 SYNPO2 NIPAL3 HBEGF CD34 KCTD12 PLA2G2A TEF ENPP1 FGFR3 PLEK CPT1A PTX3 SNRPE THBD COL14A1 SLIT2 GSN S100A4 FHL1 CH25H

Column: thnov12p1074s5.xlsx-Supplementary_table_4_3-Unnamed_2
Caption: Supplementary table 4  Click here for additional data file
Genes (170): TSKU ADAMTS1 MBD2 ASH1L DCN ZFP36L1 FIZ1 CSNK1G1 SMG1 ZNF507 ATP9A ID2 RARRES2 CLDN11 AMD1 STX17 SNX4 CFD ADGRL2 KCTD12 DRG1 TKT CHRDL1 AHNAK ITPKB CYCS TRAFD1 SVEP1 PPFIA2 AHNAK2 CAVIN1 MFAP5 FGFR1 IGFBP3 EIF1 HNRNPA2B1 SFMBT2 KIZ SLIT2 TGFBR3 A2M BMP2 SLC7A2 CXCL14 GBP1 MFAP4 NT5E LIMCH1 CLU ATMIN CCBE1 SFRP2 FBLN1 GNAS SAA1 SYNE2 SEC11C CDC5L GSN BGN PTPN13 CRABP2 PI16 EMP2 GRB2 LTBP2 ANXA1 WIF1 MAP4K2 ABI3BP MSH3 PBXIP1 RAD21 PCDH9 PSMB4 PRG4 WDFY3 IL1RAP C3 DPY19L1 NOTCH2 SLC1A5 ADGRF5 HSPA5 VIT HSP90AB1 FTL RSPO3 IGFBP5 FBLN2 RTN4 TEF CAPN6 CYSTM1 RIOK1 AKAP9 ADH1B LSP1 FBLN5 COLEC12 PCDH18 TPSB2 GREM2 ECD GHR ENTPD5 SLC2A12 FST GABRE UACA CP S100A4 ZFP36L2 MCMBP CPXM2 SLC29A1 ZNF451 SERINC1 CADM3 ZNF75D DIO2 MSH6 CD34 H3-3B APOE DLX1 LMAN2L EGR1 AEBP1 RPL37A IL6ST BTG2 JUND SLC38A2 HBA2 NTRK2 P2RY1 TMX1 PHEX ZNF48 SMOC1 SPARCL1 CPT1A TXNIP CH25H TCF7L2 SOD3 CD9 LRIG1 PLA2G2A DDR2 TNFAIP2 C7 ARL3 CST3 BAMBI THBD FHL1 ANO5 ENPP1 HMGB1 RPS13 MMP2 ATP2B4 NCAM1 NDRG1 UQCR10 RCAN1 NRP1 ZNF718

Column: thnov12p1074s5.xlsx-Supplementary_table_4_3-Unnamed_3
Caption: Supplementary table 4  Click here for additional data file
Genes (174): ENTPD5 GBP1 RPL37A SLC38A2 CAPN6 KIZ AHNAK RARRES2 SERINC1 SYNE2 AEBP1 PTPN13 COLEC12 CD34 HBA2 CCBE1 CYCS KDSR TSKU IGFBP3 SNX4 FBLN5 CRABP2 TCF7L2 AMD1 SLC7A2 CD9 SLC2A12 THBD IGFBP5 BMP2 LSP1 FGFR1 FBLN1 TMX1 MBD2 TNFAIP2 ZNF75D JUND NRP1 WDFY3 ZNF507 ACER3 CYSTM1 GSN TRAFD1 RAD21 CAVIN1 WIF1 DPY19L1 SLIT2 GABRE CP FBLN2 CLDN11 CPXM2 UACA PRG4 FHL1 PPFIA2 CFD FTL BAMBI ZFP36L1 MCMBP ZNF718 ANO5 PCDH9 ANXA1 SEC11C MAP4K2 AKAP9 PBXIP1 UQCR10 ECD CH25H GREM2 ATMIN PI16 H3-3B SPARCL1 NCAM1 GRB2 ATP9A A2M C7 RPS13 SFRP2 TKT GNAS MFAP4 NOTCH2 ABI3BP ZNF48 ZNF451 MFAP5 NT5E CPT1A DIO2 PCDH18 DDR2 ADAMTS1 TXNIP MSH6 RSPO3 FIZ1 RCAN1 HSP90AB1 MMP2 CADM3 ASIP BTG2 RIOK1 SFMBT2 P2RY1 SOD3 SAA1 CLU CXCL14 S100A4 CSNK1G1 GHR PLA2G2A DRG1 BGN ADGRL2 MSH3 C3 VIT DLX1 APOE PHEX SLC29A1 IL6ST RTN4 PSMB4 ENPP1 ID2 LIMCH1 ADH1B DCN NTRK2 SLC1A5 TGFBR3 LTBP2 ASH1L IL1RAP HSPA5 ZFP36L2 TPSB2 AHNAK2 ATP2B4 CDC5L TEF CHRDL1 EGR1 SVEP1 EIF1 HNRNPA2B1 ITPKB LRIG1 SMG1 SMOC1 LMAN2L SLC35F1 ADGRF5 ARL3 NDRG1 STX17 KCTD12 FST CST3 EMP2 HMGB1

Column: thnov12p1074s5.xlsx-Supplementary_table_4_5-Unnamed_2; thnov12p1074s5.xlsx-Supplementary_table_4_5-Unnamed_3
Caption: Supplementary table 4  Click here for additional data file
Genes (150): ZFHX4 EBF3 IFITM5 HAUS2 CYP1B1 IBSP LIAT1 DNAJA1 ERRFI1 MATN3 ATOH8 LAPTM4A ERAP2 PTPRD CMPK2 RPS4Y1 ID1 ARID4B APP PTMA PNMA1 NCAM2 SEMA7A GJA1 STMN1 FN1 MEPE MEF2C HBEGF UNC5B NUDT10 VDR ZNF778 MYO6 TMEM108 S1PR1 CTSL PTPRF MAPK10 MYH10 SESN3 CCN2 NCOA4 MARCKS LIFR LMO4 CCSER2 TRABD2B TNC IFI44L ARL16 DMAC2L FBXO32 ARGLU1 MX1 TPM1 EHHADH NRP2 TGFBI EPHA3 ACSL4 KHDRBS1 PRXL2A DCLRE1C CSRNP3 MOAP1 ATP1A2 FOXC2 FZD5 CADM1 IRX3 BMP8B ATP2B1 ATP1B3 FAT3 EZR FZD8 CCL2 DDX3Y CEMIP2 KLF9 MAP4K4 RTF2 STAT1 FAT1 TMEM150C INSIG2 SEC63 CDC42EP3 CLEC11A SERPINE2 PLSCR1 APOL6 APOL4 IFI6 SCYL2 TMSB4X SDHC NIPAL3 ACTG1 TNFAIP6 DLX5 LEPROT PDK4 RARRES1 FGFR3 TMT1A FOXC1 MBLAC2 NGFR TF OLFML2B TMBIM6 MATN2 ISYNA1 SGCB BMP3 CYGB COL12A1 CBLN2 ABO HNRNPR POSTN HEYL RXRA EMP1 TSC22D1 OSMR NR1D2 CHL1 ANKH KLK4 BMP5 MMP13 SCARA5 STK17B CBLN4 HSPD1 VCAM1 ANK3 ENPP2 LPL SPP1 FRZB MDM4 CDH11 RAB31 CMKLR1 ESM1 ITM2B

Column: thnov12p1074s5.xlsx-Supplementary_table_4_7-Unnamed_2; thnov12p1074s5.xlsx-Supplementary_table_4_7-Unnamed_3
Caption: Supplementary table 4  Click here for additional data file
Genes (73): CAP2 CTSK LUM CXCL13 EFEMP1 SCG2 PCOLCE EGFL6 FMOD MDK CPA3 BHLHE22 TMEM176B AHR PRSS23 LAMA2 SPARC SULF2 CPXM1 PRSS12 LOXL1 JUN COL3A1 COL6A3 GATA2 COL1A2 B2M VEGFD GGT5 PLEK ADAMTS2 MXRA5 COL6A2 MMP14 CERCAM CTHRC1 COL5A2 COL6A1 CD24 APOD ANOS1 KCND3 GAS1 BECN1 NR2F2 ADAM12 SEMA5A IGFBP4 ZFP36 COL14A1 MAP2K5 COL1A1 COL5A1 HTRA1 VCAN NSMCE1 HMCN1 PCBP4 SOCS3 SNRPE CCL19 LYPD3 RAC2 HSPA1A SMOC2 C1R STMN2 PTGDS CRISPLD2 CSGALNACT1 FMO1 WNT5A RRBP1

Column: thnov12p1074s10.xlsx-Supplementary_table_9_1-Unnamed_5
Caption: Supplementary table 9  Click here for additional data file
Genes (218): RIPK1 FPR2 COL9A2 GLG1 CD2 CD44 PVR PGF PLXND1 PDGFA WNT5A CD96 CLEC2D VCAM1 COL1A2 LCK JAM3 PTN CSF1R ITGAL PROS1 SEMA4C COPA TNFRSF1B LAMC1 TGFA CD200R1 NECTIN2 EPHA2 IL33 HBEGF CD74 TNFRSF17 LILRB4 C3 THY1 GRN LAIR1 CD28 FAS NOTCH3 SELP DSC2 COL17A1 MRC1 THBS1 BST2 COL4A2 CD200 TNFRSF10D CCL5 IGF2 TNFSF12 COL6A1 ALCAM TNFSF13B SEMA7A EFNA1 CXCL3 FGFR2 TNC COL12A1 EREG KLRG1 SELPLG MS4A4A COL6A3 CD177 FPR3 COL1A1 EGFR NOTCH1 TNFRSF1A CTLA4 BMP4 AREG RARRES2 CD99 COL14A1 VEGFB PILRA ERBB3 COL6A2 CD226 MDK PLAUR NOTCH2 SIRPA JAM2 TNFRSF13C SIRPG CADM1 PDGFD KITLG CEACAM1 FGFR3 SIGLEC10 HGF JAG1 NCAM1 EPHB4 COL16A1 FGFR1 LILRA4 LIF TNFRSF10A KLRB1 TGFB2 NOTCH4 CCL2 SELE CXCL2 COL11A1 CAMP COL5A2 CDH1 NECTIN1 IL1A BMP7 FN1 RIF1 CD52 DSC3 COL27A1 CXCL8 CX3CL1 FGF2 IL1B TNFSF10 CXCL6 ICAM1 ANGPT2 CXCL12 HEBP1 JAG2 CD86 COL5A1 F11R COL18A1 CD6 SEMA4A PTPRC TNFRSF10B CSF1 NRG1 CD22 CD34 TNFRSF12A TNFRSF14 COL15A1 LTB EFNB2 SEMA3C LAMA3 COL13A1 COL8A2 PDGFB CRTAM CD58 COL7A1 CD40LG CD38 PODXL LGALS9 IL1RN COL3A1 IL18 DLL1 TIGIT LTBR CX3CR1 COL8A1 APP WNT2 SEMA4D CXCL1 OSM SAA1 PLXNB2 VEGFA SEMA3F NECTIN3 TGFB3 TNF TGFB1 IL24 FAM3C PLXNC1 ANGPT1 EPHA3 SELL CD40 CSF3 DSG2 CD24 BMP2 VEGFC ANXA1 CD47 KIT FGF7 CCL4 TGFBR3 TNFRSF10C CCL3 EPHA4 TNFSF14 CD46 CEACAM8 COL4A1 GAS6 COL5A3 FBN1 WNT7B SPN SEMA6D PECAM1 CEACAM6

Column: thnov12p1074s10.xlsx-Supplementary_table_9_1-Unnamed_6
Caption: Supplementary table 9  Click here for additional data file
Genes (165): NECTIN1 NOTCH2 SIRPG SELPLG TNFRSF10A PODXL GLG1 KLRG1 SEMA4C NRP1 FZD1 CD24 CD74 VCAM1 EREG CD177 CCR5 LRP1 TNFRSF14 TGFA CD200 SEMA6D TNFRSF10C CD86 EFNB2 CD58 MS4A4A NOTCH1 TNFRSF1B EFNA1 TGFB3 CD34 NRG1 NECTIN3 FZD4 CEACAM1 NECTIN2 C3AR1 JAG1 CD6 PDGFRA KIT SIGLEC10 EPHA4 NCAM1 TNFRSF1A PVR DSC2 FLT4 LTBR RIPK1 HEBP1 ICAM1 CD38 CD46 CD47 SORT1 FPR2 PTPRC LILRB4 FPR1 SPN CTLA4 PLXNC1 TNFSF14 CX3CR1 CADM1 CX3CL1 EPHA3 CDH1 NOTCH4 LILRA4 CD96 IGF1R CD40LG EGFR CD52 TIGIT FZD3 FAS CD28 FGFR3 KDR TNFRSF13C ITGAL JAG2 TNFSF13B ERBB3 TNFRSF17 DSC3 CSF1 PLXND1 CXCR4 LCK EPHB4 TNFRSF10D ACKR1 TNFRSF10B CD40 MERTK SEMA4A CSF1R CCR2 SEMA7A EPHA2 TEK CLEC2D JAM2 FGFR2 HBEGF TNF IDE ALCAM CCR1 BST2 CD22 HAVCR2 ADRB2 PDGFRB CSF3R CXCR2 CMKLR1 JAM3 APP MET LAIR1 CEACAM8 PLAUR FPR3 COL13A1 NOTCH3 CXCR1 CD44 SIRPA TGFBR3 MRC1 DLL1 NRP2 KLRB1 TNFRSF12A SELE TNFSF12 SELL DSG2 FZD6 PECAM1 CRTAM SELP PLXNB2 CD200R1 CD2 FLT1 F11R KITLG THY1 TNFSF10 FGFR1 CD226 AXL PILRA IGF2R ACKR3 SEMA4D CD99 CEACAM6

Column: thnov12p1074s10.xlsx-Supplementary_table_9_3-Unnamed_5
Caption: Supplementary table 9  Click here for additional data file
Genes (325): CD200 TGFA EFNB3 VEGFB FGF2 RSPO1 COL5A3 CCL18 BMP4 CR2 SELE VEGFD SEMA3A NOTCH3 IL24 TNFRSF9 WNT7B SEMA4C COL9A2 THY1 COL26A1 COL16A1 LTBR FGF1 FCER2 KIR2DL1 APP SIGLEC1 CD40 CCL5 SIGLEC10 SIRPA CDH1 EPHB3 EFNA3 EFNB1 KLRG1 KIR2DL3 VCAM1 CSPG4 COL11A1 BMP5 ENTPD1 C3 CD200R1 SEMA3E CCL20 XCL2 CRTAM PVR SELPLG ANGPT1 CXCL3 TNFRSF10A ERBB3 CXCL10 CD274 COL13A1 TGFBR3 EGFR IL18 EPHA3 CD58 CD48 C5 COL6A1 COL5A2 KLRC1 CCL26 CEACAM6 TNFRSF11B LAMC1 IGF1 ADM SPP1 COL15A1 CXCL2 CD40LG KLRB1 KIT TNFSF13B CD160 RIF1 LILRB4 THBS1 PODXL CLEC2D COL14A1 KIR3DL2 XCL1 COL24A1 INHBA CXCL1 FGF7 FGFR1 CCL8 CD24 MS4A4A CD6 CCL3 FPR3 PLXNC1 L1CAM TNF COL27A1 COPA SEMA7A BMP3 TNFSF14 LAIR1 CXCL5 CCL13 BTLA GDF11 CD244 IL34 TNC COL5A1 CD52 SEMA4D CD177 CD8A LCK HLA-C CCL21 FAS ADCYAP1 EPHB4 PLXND1 SCT CD80 TGFB1 NRG1 INHBB LILRB2 LAMA3 VEGFA SEMA3F MDK LILRA4 TNFRSF10D COL6A3 TNFRSF12A PECAM1 EPHB2 DLL4 BMP2 SEMA3C TNFRSF13C COL9A3 BMP6 EPHB6 PLA2G2A EPHA7 LIF COL10A1 FPR2 HBEGF VEGFC PROS1 PRR3 GLG1 TNFSF12 CD209 IL6 NOTCH1 CD28 TNFSF9 RIPK1 PDGFA TGFB2 EFNB2 CCL2 PDGFB KITLG ANGPT2 JAM3 FLT4 MMP2 IL33 TNFRSF10B ALCAM PTPRC ADM2 PLAUR COL4A3 COL8A1 CSF3 GAS6 CSF1R COL4A1 OSM BMP7 CXCL16 IL1RN LGALS9 CAMP WNT5A EPHB1 COL7A1 CTLA4 OMD CD46 CEACAM8 CCL23 NECTIN2 CXCL8 FBN1 TNFSF10 LTB EFNA5 COL17A1 COL1A1 HEBP1 CXCL6 COL3A1 CXCL12 HLA-B CCL19 TGFB3 CD96 COL4A5 EPHA4 PDGFC TNFRSF10C CD38 CX3CR1 EPHA2 COL4A2 FGFR3 ITGAL FN1 CD74 CD2 WNT2B TNFRSF1B EPHA1 IL1B DSG2 CEACAM5 CD44 DLL1 CADM1 FGF10 FASLG COL1A2 VWF FGFR2 AGT CD86 CX3CL1 HGF F11R SPN JAM2 CEACAM1 CXCR6 DSC2 APELA CCL4 NRG2 PGF NCAM1 NECTIN3 PDGFRA KLRF1 PLXNB1 CD34 PLXNB2 TNFRSF1A EFNA1 GRN AREG IFNG SELL IL1A CLEC2B JAG1 COL6A6 FAM3C CD99 SELP TIGIT DSC3 PDCD1 TNFRSF14 MRC1 CSF1 ICAM1 RARRES2 PDGFD JAG2 NOTCH2 SEMA4A COL8A2 COL21A1 COL12A1 TNFRSF13B HLA-E NECTIN1 COL18A1 CD47 CD1D PTN NTF3 RSPO3 CLC EREG SEMA6D PTHLH PILRA CD226 SAA1 BST2 WNT2 CD72 ANXA1 ADORA3 IGF2 TNFRSF17 SIRPG GP1BA NOTCH4 CD22 COL6A2

Column: thnov12p1074s10.xlsx-Supplementary_table_9_3-Unnamed_6
Caption: Supplementary table 9  Click here for additional data file
Genes (243): CXCR6 CADM1 CD74 LTBR TNFRSF14 EPHA7 KLRG1 KIR2DL1 PTH1R LAIR1 HLA-B FZD6 EPHA1 LRP1 HAVCR2 FGFR3 LCK COL13A1 CD22 SEMA4D LILRA4 TEK SIGLEC1 CLEC2D TNFRSF12A EFNA5 EREG HLA-E JAG1 TGFBR3 TNFRSF10C CD99 TGFA CD160 FCER2 PILRA KDR EPHA4 SORT1 CD244 PTPRS KIR2DL3 CD38 SEMA4A NCAM1 PTPRC NTRK2 CEACAM6 NRP2 SIRPG ERBB3 SELE MET TNFRSF10B JAM2 CD58 EFNB1 ADCYAP1R1 TNFSF12 CD40 MERTK CSF1R IGF1R CD96 NTRK3 CSPG4 CCRL2 PLXND1 NRG1 CSF3R F11R CEACAM8 LGR5 CD6 TNFSF9 TNFRSF1A SEMA6D TNFRSF1B JAM3 KITLG GP1BA CD34 PDCD1 FLT1 CCR1 NGFR NECTIN3 EFNA1 PODXL CD274 CSF1 PRR3 CD200R1 CMKLR2 CD48 SIRPA NECTIN2 TNFRSF17 LILRB2 ITGAL LILRB4 CR2 TNFRSF13B NECTIN1 PDGFRA DSC2 FLT4 NOTCH1 EFNA3 CEACAM5 NOTCH4 FZD5 CD80 VCAM1 FPR1 CEACAM1 IGF2R EPHA3 HEBP1 CCR5 LGR4 FZD2 NOTCH3 VIPR1 RIPK1 TNF EPHB4 ICAM1 DSG2 EFNB3 CD72 CD226 KLRB1 ENTPD1 CXCR4 TGFB3 CX3CR1 CTLA4 HBEGF DLL4 CD177 NRP1 FZD4 CMKLR1 FZD10 SELPLG EPHB6 CCR2 SEMA7A FZD1 AGTR1 CXCR2 CD28 TNFRSF10A JAG2 CX3CL1 SELL AXL ADORA3 CD200 TNFRSF13C SEMA4C DSC3 PVR BTLA PLXNC1 FASLG CD24 CD8A TNFRSF10D CD209 PLXNB2 ACKR3 PDGFRB CCR4 ROR1 L1CAM ALCAM TNFRSF9 HLA-C NOTCH2 SPN C5AR2 THY1 EGFR EPHB2 KIR3DL2 CRTAM TNFSF14 CCR7 XCR1 CD86 DLL1 FGFR1 IDE CALCR NRG2 HRH1 C5AR1 APP FPR2 PECAM1 EPHA2 CDH1 FZD3 KIT C3AR1 SIGLEC10 FGFR2 PDGFC TNFSF13B PLAUR KLRC1 ACKR1 GLG1 CD52 CXCL16 APLNR CXCR1 FAS CD47 EPHB3 TNFSF10 BST2 CXCR3 SELP CD44 KLRF1 CD1D CLEC2B MS4A4A CD2 FPR3 DPP4 LGR6 MRC1 EPHB1 CD46 TIGIT CD40LG ADRB2 EFNB2 PLXNB1

Column: thnov12p1074s10.xlsx-Supplementary_table_9_4-Unnamed_5
Caption: Supplementary table 9  Click here for additional data file
Genes (323): WNT2 CX3CL1 SPP1 DLL4 CEACAM5 VCAM1 NCR3LG1 BTLA TNFRSF1B EPHA4 RIF1 WNT3 RSPO1 FASLG FGFR2 KLRB1 TNFRSF13C CD38 EFNB2 CD52 BMP6 IFNG LTBR TNFSF10 CCL18 CX3CR1 ERBB3 KLRC2 SPN EREG FGF1 CXCL6 SELPLG TNFRSF9 DLL1 CD44 EFNA1 FBN1 CD274 BAG6 CD8A IL7 CXCL8 GRN KLRC1 LAMA3 CRTAM SELE SEMA3A CLEC2D IL1RN TNFRSF10C F11R NECTIN3 VEGFB CD96 SIGLEC1 LTA CD177 RARRES2 PDCD1LG2 SEMA4C WNT5A KLRF1 CD40LG PGF TNFSF13B EPHB3 PLAUR NOTCH1 EGFR CDH1 JAM2 CSF1 NOTCH4 MMP2 TNF IGF2 DSC3 COL17A1 TNFSF14 TNFSF9 COL18A1 COL4A1 HEBP1 VWF BMP4 FGF2 C3 PTN CCL3 PROS1 PRR3 CCL2 CCL5 CCL13 CCL21 CD58 SEMA6D COL14A1 COL5A2 CCL20 SELL CD99 LCK EPHB1 TNFRSF13B KIR2DL3 WNT2B ANXA1 SEMA3C COL5A1 CD47 SCT CXCL1 DSG2 CD72 PLXNC1 COL10A1 L1CAM CXCL16 CD6 HLA-B CXCL5 KIR3DL2 CXCR6 BST2 NECTIN1 ANGPT2 EPHA2 COL8A1 FPR2 SAA1 EPHB2 COL12A1 TNFRSF17 COL13A1 PVR TNC LAIR1 FN1 COL16A1 ITGAL ENTPD1 CD244 CD22 JAG1 TNFRSF11B NCAM1 MRC1 TGFB2 CXCL12 HLA-E ADORA2B TIGIT NGF NRG1 CD28 PDGFA IL18 IL1A COL5A3 LILRA4 CSF3 SEMA7A CD74 INHBA FCER2 COL7A1 FAM3C FGFR1 ICAM1 KIT EFNA3 TNFRSF1A CSPG4 CCL19 PLXND1 FLT4 CD24 COL4A5 TNFRSF11A KIR2DL1 RSPO3 LILRB2 RIPK1 CD48 TGFB1 CTLA4 XCL2 PDGFD CEACAM6 THY1 COL4A2 TGFBR3 GAS6 WNT7B SEMA4A CADM1 CD209 FGF10 PDCD1 CSF1R SEMA4D SELP TNFRSF10A CR2 TGFA NOTCH3 IL34 GDF10 XCL1 CD40 ANGPT1 CD1D VEGFA IL1B PTPRC IL33 PILRA TNFSF12 NOTCH2 CD200R1 LTB PLXNB1 THBS1 JAM3 EFNB3 CCL8 BMP7 EPHB6 SIRPG CEACAM1 COL8A2 PLXNB2 TNFRSF10B PECAM1 C5 LGALS9 PDGFB PODXL COL6A1 FGF7 APLN TNFSF11 HBEGF VEGFC OSM SEMA3F TGFB3 GDF11 EPHA3 CXCL2 IGF1 COL1A2 COL6A2 COL27A1 HLA-C COL3A1 HGF CD200 CD160 CCL4 TNFRSF10D COL1A1 PLA2G2A CD86 AREG BMP2 MDK COL21A1 LAMC1 GLG1 OMD CD34 FGFR3 LIF EFNB1 FAS DSC2 COL15A1 PDGFC FPR3 TNFRSF12A COPA PDGFRA TNFRSF25 VEGFD COL6A3 COL9A2 CXCL3 JAG2 CAMP TNFSF15 EPHB4 KLRG1 EPHA1 TNFRSF14 IL24 CEACAM8 NCR3 EFNA5 ALCAM CD46 NECTIN2 CLEC2B ADORA3 SIRPA EPHA7 ADCYAP1 COL11A1 SIGLEC10 CD2 IL6 BMP3 CD226 INHBB KITLG CXCL9 MS4A4A LILRB4 APP COL24A1

Column: thnov12p1074s10.xlsx-Supplementary_table_9_4-Unnamed_6
Caption: Supplementary table 9  Click here for additional data file
Genes (245): CEACAM1 FGFR2 SORT1 EGFR MERTK DLL1 FAS KLRG1 SELPLG KIR3DL2 PDCD1 PECAM1 SELL DSC3 CD40LG ACKR3 C5AR2 CD46 CLEC2D PDCD1LG2 KIR2DL3 ACKR2 HLA-B HBEGF LGR5 CD1D CXCR4 TGFBR3 CD58 C5AR1 ADRB2 C3AR1 KIR2DL1 BST2 ITGAL JAM2 NOTCH2 TNFRSF9 CD200 FZD7 TNFRSF12A ALCAM PRR3 CD160 TNFRSF13C NECTIN3 FPR3 JAG2 CD28 CADM1 ADCYAP1R1 TNFRSF10D TNFRSF10C CCR4 DPP4 IGF1R NECTIN1 CMKLR2 CD209 CD274 SIGLEC1 CCR5 CX3CL1 PLXNB2 THY1 EFNB2 JAG1 PODXL CEACAM5 DLL4 CXCL16 DSG2 CD200R1 EPHB1 FZD2 NECTIN2 NCR3LG1 FZD4 TNFRSF1B CSF1R CTLA4 FZD3 TNFRSF17 CR2 VIPR1 SEMA4C AXL CD99 TNFSF14 NRP2 EPHB4 LILRA4 CXCR2 NCR3 LILRB4 ERBB3 CD86 IDE FLT4 CCRL2 NOTCH1 EREG NRP1 GLG1 LGR4 FPR2 PDGFC JAM3 CD38 LCK PTPRS MET LILRB2 PLXNC1 EPHB3 EFNA5 CD8A PLAUR BTLA CXCR6 EFNB3 DSC2 FGFR3 CSF3R TIGIT CEACAM8 TGFA CRTAM CD244 EPHB2 SELE KLRC1 CD74 TNFRSF13B SEMA4D LAIR1 TNFSF12 LRP1 CD24 TNFRSF1A IGF2R CX3CR1 CD34 MS4A4A CSF1 ENTPD1 FPR1 TNFSF9 PLXND1 ADORA2B CD2 PILRA CD52 CSPG4 SELP EPHA1 F11R CEACAM6 PDGFRB HLA-C PTPRC EPHA4 HEBP1 CD48 SEMA6D EPHB6 NOTCH3 PVR CD44 PDGFRA TNFRSF10B SIRPG FCER2 ICAM1 CD22 EFNA1 FLT1 TNFSF13B TNFRSF14 KLRB1 VCAM1 NCAM1 CD72 FZD6 CMKLR1 KLRF1 XCR1 HLA-E NTRK1 HAVCR2 NOTCH4 CCR7 CD47 FZD10 TNFRSF25 NRG1 CDH1 SIRPA EPHA3 SEMA4A RIPK1 LTBR EPHA7 SIGLEC10 NGFR CCR2 APLNR APP PTPRZ1 FASLG TNFRSF10A KLRC2 TNFSF15 CLEC2B EPHA2 COL13A1 SPN TNFSF10 CD96 KITLG TEK MRC1 KIT TNFSF11 EFNA3 TNFRSF11A CD177 FZD1 FGFR1 CD40 TGFB3 HRH1 CCR1 CXCR3 CD6 CXCR1 ADORA3 SEMA7A TNF L1CAM EFNB1 KDR ACKR1 CD226 PLXNB1

Column: thnov12p1074s10.xlsx-Supplementary_table_9_5-Unnamed_5
Caption: Supplementary table 9  Click here for additional data file
Genes (333): COL16A1 CCL2 CD38 FGF1 COL15A1 NOTCH4 FGF2 CXCL3 NCAM1 PODXL EDA TNFRSF12A BMP6 LIF SELL TNFSF10 SEMA4C LILRA4 DLL4 CD72 VWF SEMA7A SPN PLAUR PECAM1 TNFRSF4 THBS1 FGFR2 COL6A2 EPHA2 CD274 XCL2 PGF IL34 AREG JAG2 CD6 COL8A1 VEGFA IGF1 HEBP1 IL26 VEGFC CD24 CXCL8 EFNA3 MS4A4A COL3A1 FGF10 GAS6 KLRG1 TNFSF13B INHBB F10 LTB LTA L1CAM CCL3 COL1A1 JAG1 PDGFC COL5A1 COL8A2 SELPLG CCL21 NTF3 TNFSF4 FCER2 EPHA3 CSF1 PDGFA KIR2DL1 EPHB4 APP FGF7 ADORA3 PVR CD28 NRG1 COL4A1 CEACAM1 ALCAM HLA-C TNFRSF17 PLXND1 COL6A3 PILRA CSF3 TNF DSC2 NECTIN1 TNFRSF8 TNFSF11 CX3CL1 NOTCH1 WNT5A WNT7B CD2 TNFSF12 KLRB1 TGFBR3 XCL1 CXCL6 CCL4 COL1A2 CCL23 CXCL2 PROS1 CD99 KIT FLT4 PDCD1LG2 NECTIN3 CD200 CLEC2D CD80 ANGPT2 EPHA4 IL18 BMP7 CSF1R TNFRSF9 CD47 TNFRSF1A RSPO1 TNFRSF14 COPA CD46 SIGLEC1 FAM3C OSM IL17A PDGFD SEMA3F IL24 EFNA1 TNFRSF10A GLG1 COL12A1 EGFR COL7A1 PLXNB2 FN1 EFNA5 ENTPD1 PLXNC1 OMD SPP1 BMP4 IL1B CLEC2B AGT KITLG CD40LG TGFB2 SAA1 COL17A1 FBN1 EFNB3 RIF1 CD244 CD160 KIR3DL2 TGFB1 EFNB2 TNFSF9 BMPR1A EREG CD22 NGF TGFA CRTAM CD58 EPHB2 TNFRSF11A CCL20 TNFSF14 CXCL10 COL4A5 EPHB1 CD44 LAIR1 VEGFD ITGAL CSPG4 COL9A1 COL5A2 IL17F EPHB6 CCL18 RIPK1 RLF CTLA4 FGFR3 GDF11 TNFRSF10D EPHA7 COL13A1 NOTCH3 COL6A1 TNFRSF10B BMP5 SELE TNC CD209 CD200R1 PDGFB COL21A1 CX3CR1 CD48 EFNB1 TNFSF8 COL27A1 COL11A1 COL4A2 IL6 CADM1 COL5A3 LAMA3 HBEGF DSC3 VCAM1 IL1RN TNFRSF13C KLRF1 ANXA1 SIGLEC10 FASLG COL24A1 COL28A1 IFNA5 ANGPT4 PDCD1 IFNG COL4A3 SIRPA CXCL1 CCL28 TIGIT KLRC1 MRC1 CD1D HGF FGFR1 SEMA4D PRR3 LGALS9 CD34 LTBR MMP2 HLA-E FPR2 COL18A1 EDA2R WNT2B IL15 JAM2 CXCR6 CD86 CD74 JAM3 NECTIN2 SIRPG IGF2 PDGFRA TNFRSF1B MDK BAG6 ADCYAP1 TNFRSF13B CCL22 PTPRC FAS SEMA3C ANGPT1 WNT2 SEMA4A SCT CR2 IL33 TNFRSF10C C5 CD96 ERBB3 CCL13 ADORA2B CCL19 CXCL16 F11R SELP LCK TNFRSF11B SEMA3A VEGFB COL26A1 BTLA LILRB4 FPR3 THY1 C3 CCL5 PTN IL1A GRN CXCL9 BMP2 NOTCH2 IL7 COL6A6 DLL1 LILRB2 DSG2 CD40 TGFB3 BST2 LAMC1 EPHA1 HLA-B WNT4 CD226 COL9A2 COL10A1 EPGN CDH1 NRG2 CXCL12 RARRES2 INHBA CD52 ICAM1 COL14A1 SEMA6D EPHB3

Column: thnov12p1074s10.xlsx-Supplementary_table_9_5-Unnamed_6
Caption: Supplementary table 9  Click here for additional data file
Genes (250): CD28 CXCR4 KLRG1 ADORA3 C5AR1 NECTIN3 CD48 ENTPD1 IGF2R CD6 CX3CR1 FZD2 TNFRSF4 TNFRSF13C MET LILRB2 TNFRSF9 DLL4 TNF CCR4 HEBP1 TNFRSF8 CD160 HAVCR2 CD52 NCAM1 CD34 EDA2R CCR7 TNFRSF11A APP CSPG4 CCR1 SIGLEC10 CXCR2 NTRK1 TNFRSF1B NRP2 TNFSF8 EFNA3 HBEGF SELE FPR3 THY1 SELP NOTCH1 MERTK HLA-E TNFRSF14 DLL1 SEMA4D EPHB3 FZD1 XCR1 CTLA4 EPHB4 FGFR2 KLRC1 TNFRSF10B CD74 SIGLEC1 ADORA2B PDGFC CR2 PDCD1LG2 LRP1 CSF3R FCER2 FZD5 FLT4 ACKR3 TYRO3 NECTIN2 EPHA7 FPR1 CMKLR1 HLA-C BTLA NTRK3 CADM1 PILRA CD22 CSF1R SPN FZD3 KIR2DL1 PLXNC1 KLRB1 ICAM1 LTBR CD96 PTPRS FZD10 MRC1 TNFSF12 ALCAM TGFA CXCL16 LGR6 PTPRC EPHA2 DSC3 PTPRZ1 CD58 CXCR6 CSF1 KIR3DL2 PVR SIRPA JAM3 KITLG TGFBR3 EFNA1 TNFRSF10A EGFR CXCR3 CD40 EPHB6 ROR1 CD46 JAG2 CD38 CMKLR2 CCRL2 TNFSF4 ERBB3 CD244 EDA TNFRSF17 NTRK2 CD80 FZD4 COL13A1 CD200R1 CD47 LGR4 FASLG NRG1 CD226 CD99 FGFR1 EPHB1 FPR2 IGF1R CD2 TIGIT KLRF1 LILRA4 HLA-B EPHA4 PDGFRA PLAUR ADRB2 NCR3 CCR10 PECAM1 CCR5 TNFSF13B NOTCH2 RIPK1 TNFSF11 CD44 SELPLG KDR EFNB3 AGTR1 EPHA3 TNFSF14 CD40LG IL15RA NGFR MS4A4A CCR2 PLXND1 CXCR1 NRG2 BST2 ADCYAP1R1 ACKR1 FLT1 EFNB2 NECTIN1 RXFP1 IDE SEMA4A CLEC2B DSC2 CD86 CD1D FGFR3 LAIR1 CD209 F11R GLG1 PLXNB2 PDCD1 TNFRSF13B CRTAM LILRB4 CD72 LGR5 CD24 VIPR1 LCK BMPR1A TNFRSF10C NOTCH4 SEMA4C JAM2 FZD6 EPHB2 NOTCH3 TNFSF10 PDGFRB TGFB3 NRP1 TNFRSF12A TNFSF9 AXL CDH1 JAG1 CEACAM1 C5AR2 PRR3 L1CAM C3AR1 SELL EFNB1 HRH1 ITGAL TNFRSF1A CD274 TNFRSF10D EREG DPP4 EPHA1 CD200 VCAM1 PODXL CX3CL1 KIT SEMA6D SORT1 DSG2 SEMA7A CLEC2D TEK SIRPG EFNA5 FAS
